Paper: PMC13669614
Source: Rummagene, which extracts columns of genes from supplementary tables. Genes are given as human symbols even where the study used another organism, and not in the table's order.

Column: mmc2.docx-1-SYMBOL
Genes (8): CD74, GAPDH, CXCR2, CXCR4, HMOX1, COL1A1, MIF, C3
